Paper: PMC6547430
Source: Rummagene, which extracts columns of genes from supplementary tables. Genes are given as human symbols even where the study used another organism, and not in the table's order.

Column: gkz292.nxml--HDAC
Caption: regulated by alternative splicing. These include genes such as TERT, VEGFA (VEGF), RAC1 and FGFR**2**  Examples of cancer-associated non-histone substrates of HDACs. The RNA encoding these substrates are regulated by alternative splicingp53STAT3PPARACTTNMLH1MAXPKM2PFKFB3PTENHSP90
Genes (14): HDAC1, HDAC10, HDAC11, HDAC2, HDAC3, HDAC4, HDAC5, HDAC6, HDAC7, HDAC8, HDAC9, SIRT1, SIRT6, SIRT7

Column: gkz292.nxml--Alternatively_spliced_non-histone_HDAC_substrate
Genes (8): CTTN, MAX, MLH1, PFKFB3, PKM, PPARA, PTEN, STAT3
